Paper: PMC9162874
Source: Rummagene, which extracts columns of genes from supplementary tables. Genes are given as human symbols even where the study used another organism, and not in the table's order.

Column: JIR2022-9710376.nxml--HLA_locus
Caption: in HLA-DRA, HLA-DRB, HLA-DQA1, HLA-DQA2, HLA-DQB1, HLA-DPA1, HLA-DPA2, HLA-DPB1, and HLA-DPB2 genes, respectively (https://www.ebi.ac.uk/ipd/imgt/hla/about/statistics/) (**Table 1**)  HLA class I and class II genes and number of alleles (April 2022)HLA-AHLA-BHLA-CHLA-DRAHLA-DRBHLA-DQA1HLA-DQA2HLA-DQB1HLA-DPA1HLA-DPA2HLA-DPB1HLA-DPB2
Genes (9): HLA-A, HLA-B, HLA-C, HLA-DPA1, HLA-DPB1, HLA-DQA1, HLA-DQA2, HLA-DQB1, HLA-DRA
